Source: Rummagene, which extracts columns of genes from supplementary tables. Genes are given as human symbols even where the study used another organism, and not in the table's order.

Genes (56): AIM2 BAK1 BAX CASP1 CASP3 CASP4 CASP5 CASP6 CASP8 CASP9 CHMP1A CHMP1B CHMP2A CHMP2B CHMP3 CHMP4A CHMP4B CHMP4C CHMP5 CHMP6 CHMP7 CYCS ELANE GPX4 GSDMA GSDMB GSDMC GSDMD GSDME GZMA GZMB HMGB1 IL18 IL1A IL1B IL6 IRF1 IRF2 IST1 NLRC4 NLRP1 NLRP2 NLRP3 NLRP6 NLRP7 NOD1 NOD2 PJVK PLCG1 PRKACA PYCARD SCAF11 TIRAP TNF TP53 TP63
Column: Table_8.XLSX-Sheet1-id; Table_2.XLSX-Sheet1-gene; Table_6.XLSX-Sheet1-gene
Caption: Click here for additional data file

Genes (5): BAK1 CYCS NLRC4 NLRP1 NOD1
Column: Table_3.XLSX-Sheet1-Gene
Caption: Click here for additional data file

Paper: PMC9520088
